Source: Rummagene, which extracts columns of genes from supplementary tables. Genes are given as human symbols even where the study used another organism, and not in the table's order.

Genes (28): ADGRE2 ANKRD1 BTNL9 CEACAM5 CLDN2 COL11A1 CST6 DKK1 DTHD1 EEF1A2 ETV4 FCN3 HABP2 HS6ST2 KIF19 MGAT5B MMP13 MMP7 PTPRZ1 SLC5A4 SLC6A4 SLC9A2 TMEM100 TMPRSS4 TOX3 TRIM58 VIPR1 ZMYND10
Column: oncotarget-08-51703.nxml--mRNAs
Caption: Respective 15710 lncRNAs and **2**  Top 15 up- and down-regulated DEMs in stage I LUADUp-regulationEEF1A2CEACAM5CLDN2HABP2COL11A1SLC9A2PTPRZ1MMP13LOC100129940TOX3ETV4HS6ST2MMP7DKK1TMPRSS4Down-regulationANKRD1TRIM58CST6SLC5A4SLC6A4MGAT5BTMEM100LOC105375355ADGRE2KIF19DTHD1FCN3ZMYND10BTNL9VIPR1

Paper: PMC5584281
